Paper: PMC7053133
Gene lists read by software from the paper's tables and supplementary files (Rummagene). Names were converted to human gene symbols, whatever the organism studied; row order is not kept.

Column: 12964_2020_522_MOESM1_ESM.doc-1-Gene_Symbol
Caption: databases of Gene Expression Omnibus (GEO) (https://www.ncbi.nlm.nih.gov/geo/) by using appropriate searching strategies (Supplementary Figure **S1**)  Additional file 1: Table S1. Descriptive summary of datasets used in the study. Table S2. Genes of the 00982_1 subpathway. Table S3. Predictive power of published gene signatures. Figure S1. Dataset Search strategy in GEO database. Figure S2. Flow diagram of dataset selection strategies. Figure S3. Accumulative predictive abilities of signatures. Figure S4. Genes in the path:00982_1 subpathway. Figure S5. Collision classification for GSE57495 and GSE79668 datasets. Figure S6. Prognostic capacity of path:00982_1 signature for classical subtype. by Moffitt classification. Figure S7. Association of path:00982_1 subpathway with other pathways
Genes (31): MGST3, GSTM2, GSTK1, GSTM1, GSTP1, ALDH3B1, GSTO2, GSTM4, MGST1, GSTA1, GSTM5, GSTA5, ADH5, GSTT1, GSTA4, ADH4, ADH1A, GSTT2, GSTM3, MGST2, ALDH1A3, ADH1B, ADH6, GSTA2, GSTT2B, ALDH3B2, ADH7, ADH1C, GSTO1, ALDH3A1, GSTA3
